Gene lists read by software from the paper's tables and supplementary files (Rummagene). Names were converted to human gene symbols, whatever the organism studied; row order is not kept.

Genes (25): A2M ADAM10 ALB APBA2 APBB1 APLP2 APP BACE1 CASP6 CDH2 CLU GGA1 GSN INS ITM2B MAPK10 MAPK8 NAE1 PSEN1 PSEN2 S100B SNCA SORL1 TGFB2 TNFRSF21
Column: ACN3-6-2518-s001.docx-1-Node1
Caption: harmonization method.35 For further details on CSF analyses, please refer to Supplementary material (Table **[Link]**)  Table S1. Analytical procedures. Table S2. List of genes with the highest confidence score of interaction with APP gene from STRING. Table S3. List of genes with differential expression at cerebral regions where cortical thickness correlated with APP‐derived peptides. Table S4. Gene enrichment analysis  Click here for additional data file

Genes (9): ADAM10 ALB APLP2 APOE APP BACE1 NGFR PSEN1 TGFB1
Column: ACN3-6-2518-s001.docx-1-Node2

Genes (57): ADCYAP1 ANGPT1 ANXA1 BDKRB2 BRINP3 CDH13 CNTNAP2 CPLX2 CTSH DRD2 EGR3 ENC1 EPCAM EPHA6 EPHB2 ERC2 FBXO2 FZD10 GDPD5 GRK5 GRM8 HES1 HEY1 HTR4 ITGB4 KCNA4 KIRREL3 LAMP5 LINGO3 MCTP2 MET MOXD1 MYO7A NGB NPTX1 NPTX2 NPTXR NR2F2 NREP NXPH3 ONECUT2 OSTN P2RX6 PDPK1 PDYN PLPPR5 PRRX1 RAB3D SLC17A6 SORCS1 SPTBN5 SYN3 SYT10 SYT6 USP46 WNT7B ZIC1
Column: ACN3-6-2518-s001.docx-2-Gene

Paper: PMC6917306
